Source: Rummagene, which extracts columns of genes from supplementary tables. Genes are given as human symbols even where the study used another organism, and not in the table's order.

Genes (6): ACTA1, COL1A1, CTNNB1, GAPDH, TGFB1, WNT5A
Column: 12964_2025_2175_MOESM1_ESM.docx-0-Gene

Paper: PMC12032739
